Paper: PMC10350646
Gene lists read by software from the paper's tables and supplementary files (Rummagene). Names were converted to human gene symbols, whatever the organism studied; row order is not kept.

Column: Table_1.docx-0-Target
Caption: Click here for additional data file
Genes (19): CCL2, DUSP1, IFIH1, IL6, NOD1, NOD2, OAS1, RIGI, SIGIRR, TLR1, TLR2, TLR3, TLR4, TLR5, TLR6, TLR7, TLR8, TLR9, TNFAIP3
